Paper: PMC9838545
Source: Rummagene, which extracts columns of genes from supplementary tables. Genes are given as human symbols even where the study used another organism, and not in the table's order.

Column: 10055_2023_Article_748.nxml--C
Caption: The experiment procedure mainly has seven steps as illustrated in Fig. 1**2**  COEX questionnaire: 1 is strongly disagree and 7 is strongly agree, the higher the betterC1C2C3C4C5C6C7C8C9C10C11
Genes (8): C5 C6 C2 C7 C12orf57 C3 C4A C9
